Paper: PMC4580588
Source: Rummagene, which extracts columns of genes from supplementary tables. Genes are given as human symbols even where the study used another organism, and not in the table's order.

Column: pone.0138828.s009.docx-0-Strain
Caption: permeability, although slightly lower to that of the reference strain ATCC15038 (Fig 1 and **S3 Table**)  Quantification of H33342 influx and 1,2’ DNA efflux.Quantitative values of H33342 influx (a) and DNA efflux (b) are derived from graphs shown in Fig 1 and Fig 3, respectively. m are initial slopes measured as changes in fluorescence intensities (FI) per second.(DOCX)  Click here for additional data file
Genes (7): BAG6 C6orf47 CLIC1 GPANK1 MSH5 PRB3 SLC10A4
